Source: Rummagene, which extracts columns of genes from supplementary tables. Genes are given as human symbols even where the study used another organism, and not in the table's order.

Genes (746): ABCC3, ABHD12, ACAP1, ACOT13, ACTG1, ADAM10, ADAM17, ADIRF, ADISSP, AGTRAP, AKR1B1, AKR1B10, AKR1C2, AKR7A2, ALDOA, ALOX5AP, AMD1, ANAPC11, ANGPTL4, ANXA1, ANXA4, AP2S1, APOL1, AQP3, ARF1, ARF4, ARHGDIB, ARL5B, ARL6IP1, ARPC3, ATF3, ATF4, ATOX1, ATP1B1, ATP5F1C, ATP5F1D, ATP5MC1, ATP5MC3, ATP5ME, ATP5MF, ATP5PD, ATP5PF, ATP6AP1, ATP6V0B, AURKAIP1, AVPI1, B2M, BAG1, BAG3, BAMBI, BASP1, BBLN, BCAM, BCL7C, BEX3, BID, BLVRB, BMP2, BNIP3, BOLA3, BPGM, BRD2, BRI3, BSG, BTBD16, BTF3, BUD31, C19orf53, C1orf122, C1orf56, CALR, CALU, CAMK2N1, CAMTA1, CANX, CAPNS2, CAPS, CARD16, CARHSP1, CARS1, CASP1, CASP4, CBX3, CCDC167, CCL4, CCL4L2, CCL5, CCND1, CCT2, CCT5, CD151, CD2, CD24, CD37, CD3D, CD3E, CD3G, CD44, CD48, CD52, CD53, CD55, CD69, CD7, CD74, CD9, CDC42, CDC42EP5, CDC42SE1, CDH1, CDK4, CDKN1A, CDKN2A, CEBPD, CEP15, CFD, CFH, CHCHD10, CHCHD2, CHMP4B, CIRBP, CISD3, CITED4, CKB, CKS1B, CKS2, CLDN23, CLEC2B, CLEC2D, CNN3, COA4, COA6, COMMD6, COPRS, CORO1A, COX17, COX6B1, COX6C, COX7A2, COX7B, COXFA4, CRABP2, CRB3, CREG1, CREM, CST3, CST7, CSTA, CSTB, CTNNB1, CTSA, CTSD, CTSZ, CUTA, CXCL17, CXCL8, CXCR4, CXXC5, CYB5R1, CYBA, CYCS, CYP24A1, CYP3A5, CYP4B1, CYSTM1, DAP, DBI, DDIT4, DDOST, DDT, DDX24, DEFB1, DEK, DHRS2, DMKN, DNAJB1, DNAJC15, DNPH1, DPM3, DRAM2, DRAP1, DSTN, DUSP1, DUSP2, DUSP23, DYNLRB1, EBPL, EDF1, EEF1A1, EEF1B2, EEF2, EFHD2, EGLN3, EGR1, EHF, EI24, EIF2S2, EIF3E, EIF3F, EIF3H, EIF3L, EIF4A1, EIF4A2, EIF4B, EIF4EBP1, EIF5A, EIF5B, ELOC, ELOVL1, EMP1, EMP2, EMP3, ENO1, ERG28, ERGIC3, ERO1A, ERP27, ERP29, ERRFI1, ERV3-1, ESD, EVL, FAABTP, FAAP20, FABP4, FABP6, FAM133B, FAM50A, FAM89B, FBLN1, FBP1, FDFT1, FDPS, FKBP1A, FNBP1, FOSB, FTH1, FTL, FUS, FXYD3, FYB1, GABARAPL1, GADD45A, GADD45B, GADD45GIP1, GAPDH, GATA3, GCHFR, GCLC, GDF15, GGCT, GID8, GIMAP7, GLO1, GMFG, GMNN, GNAI3, GNB2, GPNMB, GPR15LG, GPRC5A, GPX1, GPX2, GPX4, GRN, GSTM3, GSTM4, GSTO1, GSTP1, GUK1, GZMA, H1-0, H1-10, H1-2, H2AJ, H2AZ1, H3-3A, H3-3B, H4C3, HBEGF, HCST, HDGF, HEBP2, HERPUD1, HES1, HES4, HIGD1A, HILPDA, HINT1, HLA-DPB1, HLA-DQB1, HLA-DRA, HLA-DRB5, HM13, HMGA1, HMGB2, HMGB3, HMGCS1, HNMT, HNRNPA1, HNRNPH1, HOOK2, HP1BP3, HS3ST1, HSD17B10, HSD17B11, HSP90AA1, HSP90AB1, HSPA1B, HSPA5, HSPA8, HSPB1, HSPD1, HSPE1, IAH1, ID2, ID3, IDH2, IDI1, IER5, IFI27, IFI6, IFITM2, IFITM3, IFRD1, IFT20, IGBP1, IGFBP2, IGFBP3, IGFBP4, IGFBP5, IGFBP7, IL1RN, IL2RG, IL32, INSIG1, IRF1, IRF2BP2, IRF2BPL, ISCU, ISG15, ISOC2, ITM2B, ITM2C, JOSD2, JPT1, JUNB, JUP, KDELR2, KLRB1, KNOP1, KRT13, KRT17, KRT18, KRT19, KRT7, KRT8, KRTCAP2, LAD1, LAGE3, LAMTOR1, LAMTOR2, LAMTOR4, LAPTM5, LCK, LCN2, LDHA, LDHB, LEAP2, LGALS1, LGALS3BP, LGALS4, LGALS9, LIMA1, LIPH, LMBRD1, LMNA, LPAR6, LPCAT4, LRRC59, LSM2, LSM4, LSM5, LSP1, LSR, LTAP1, LTB, LY6E, LY6K, LYPLA2, MAL2, MAP2K3, MAP3K8, MARCKS, MAST4, MCCC2, MCL1, MDK, MDM2, MGAT1, MGST2, MICOS10, MICOS13, MIF, MKKS, MKNK2, MMP24OS, MPC2, MRPL12, MRPL14, MRPL20, MRPL36, MRPL55, MRPS15, MRPS21, MRPS33, MRPS34, MSMO1, MT-ATP6, MT-CYB, MT-ND1, MT-ND2, MT-ND3, MT-ND4, MT-ND4L, MT1X, MT2A, MTCH1, MTCH2, MTDH, MUC1, MYC, MYDGF, MYL12A, MZT2A, MZT2B, N4BP2L2, NACA, NAP1L1, NARF, NAXE, NBDY, NBEAL1, NCBP2AS2, NCOA7, NCOR2, NDFIP2, NDRG1, NDUFAF8, NDUFB10, NDUFB2, NDUFB7, NDUFB8, NDUFS6, NDUFV3, NECTIN4, NEDD8, NENF, NEU1, NFKBIZ, NKG7, NMB, NME1, NME4, NOP10, NOP53, NPM1, NR3C1, NR4A1, NR4A2, NTAN1, NUCKS1, NUDT4, NUFIP2, NUPR1, ODC1, OS9, P4HB, PADI3, PAFAH1B3, PCSK7, PDAP1, PDCD5, PDIA4, PDIA6, PDLIM1, PDXK, PET100, PFDN2, PFDN5, PFN1, PGD, PHF14, PHIP, PHLDA2, PHLDA3, PLA2G2F, PLAAT4, PLAUR, PLCG2, PLEKHJ1, PLIN2, PMAIP1, PMVK, POLDIP2, POLR2F, POLR2J, POLR2K, PPDPF, PPIA, PPP1CB, PPP1R14B, PPP1R15A, PPP2R5C, PPP3CA, PRDX4, PRELID1, PRRC2C, PRSS22, PSMA7, PSMB3, PSMD11, PSMD7, PSMG3, PTPRC, PYURF, QPRT, QSOX1, RAB13, RAB1A, RAB21, RAB25, RAB34, RAB5IF, RABAC1, RAC1, RAC2, RACK1, RALBP1, RALY, RANBP1, RAP1A, RBCK1, RBM8A, RCN1, RCN2, RESF1, RGCC, RGS1, RHOB, RHOV, RIN2, RNASET2, RNF39, ROMO1, RORA, RPA3, RPL10A, RPL12, RPL13, RPL13A, RPL14, RPL15, RPL17, RPL21, RPL26, RPL27A, RPL3, RPL31, RPL34, RPL4, RPL41, RPL5, RPL6, RPL7, RPL7A, RPL9, RPS13, RPS14, RPS16, RPS19BP1, RPS20, RPS24, RPS25, RPS26, RPS27, RPS27A, RPS29, RPS3, RPS3A, RPS4X, RPS6, RPS9, RRAGA, RRBP1, RSL24D1, RSRC1, S100A10, S100A13, S100A14, S100A16, S100A2, S100A4, S100A6, S100A9, S100P, SAR1A, SARAF, SAT1, SCAND1, SCCPDH, SCD, SCOC, SDC1, SDC4, SDF2L1, SEC22B, SEC61G, SERF2, SERINC2, SERPINB5, SERPINH1, SERTAD1, SFN, SGK1, SH3BGRL3, SKIL, SKP1, SLC16A3, SLC25A1, SLC25A3, SLC25A39, SLC25A5, SLC39A4, SLC50A1, SLITRK6, SLPI, SMDT1, SMIM22, SMIM26, SMYD3, SNRNP25, SNRPB, SNX3, SNX31, SOCS3, SOD1, SOD2, SORL1, SOWAHC, SOX4, SPATS2L, SPCS1, SPTSSA, SPTSSB, SQLE, SQSTM1, SRGN, SRM, SRSF2, SRSF6, STK17B, STK4, STMN1, STMP1, SUMO3, SYNGR2, SYT8, TAGLN2, TAOK3, TCEAL4, TCIM, TESC, TIMM13, TIMM8B, TIMP1, TINAGL1, TKT, TLE5, TM4SF1, TMED3, TMED9, TMEM106C, TMEM134, TMEM141, TMEM147, TMEM167A, TMEM205, TMEM208, TMEM50B, TMEM54, TMEM97, TMSB10, TNFAIP2, TOB1, TOR1AIP2, TPI1, TPT1, TRA2A, TRAF4, TRIM31, TSC22D3, TSFM, TSPAN31, TSPAN8, TUBA1B, TWSG1, TXN2, TXNIP, TYMP, TYROBP, UBC, UBE2S, UBL3, UBXN4, UPK1B, UPK2, UPK3A, UPP1, UQCC2, UQCC3, UQCR10, UQCR11, UQCRB, UQCRC1, VAMP5, VAMP8, VDAC1, VGLL1, VIM, WFDC2, WIPF1, WTAP, YIF1A, YPEL5, YWHAG, YWHAZ, ZC3H15, ZDHHC2, ZFAND2A, ZFP36, ZFP36L2, ZNF331, ZNF593, ZNF706, ZNHIT1
Column: 12935_2024_3465_MOESM5_ESM.xlsx-Sheet1-T_cells_genes

Genes (335): ACAT2, ACOT7, ACYP1, ADM, ALYREF, ANAPC11, ANP32B, ANP32E, ANXA1, ARL6IP1, ASF1B, ATAD2, ATP5F1B, ATP5IF1, ATP5MC3, AURKA, AURKB, B2M, BCL7C, BIRC5, BRCA1, BTG3, BUB3, C21orf58, CACYBP, CALM2, CALM3, CARHSP1, CBX3, CBX5, CCDC14, CCDC34, CCNA2, CCNB1, CCNB2, CCT2, CCT3, CCT5, CCT7, CD320, CD74, CDC20, CDCA3, CDCA5, CDCA7, CDCA8, CDK1, CDK2, CDK4, CDT1, CEBPD, CENPH, CENPK, CENPM, CENPW, CHAF1A, CHCHD10, CHCHD2, CKAP2, CKLF, CKS1B, CKS2, CLDN4, CLSPN, CMSS1, COMMD6, COX17, CSE1L, CSTB, CTSD, CYCS, DDIT4, DDT, DDX39A, DEK, DERL3, DHFR, DHRS3, DNAJB1, DNMT1, DNPH1, DTYMK, DUT, DYNC2I2, EBP, ECT2, EFNA1, ELF3, ENO1, FABP5, FAM111A, FDPS, FEN1, FKBP4, FOXM1, FTH1, FTL, GADD45A, GAPDH, GDF15, GGCT, GGH, GINS2, GLO1, GPR15LG, GPSM2, H1-10, H1-2, H2AX, H2AZ1, H2AZ2, H2BC11, H2BC5, H4C3, HADH, HELLS, HES1, HILPDA, HINT1, HLA-DPA1, HLA-DPB1, HLA-DRA, HLA-DRB1, HLA-DRB5, HMGA1, HMGB1, HMGB2, HMGN1, HMGN2, HMGXB4, HNMT, HNRNPA2B1, HNRNPAB, HPGD, HPRT1, HSP90AA1, HSPA8, HSPB1, HSPD1, HSPE1, ID3, IFI27, IFI44L, IFI6, IFITM3, IGFBP3, ILF2, IMMP1L, ITGB3BP, JPT1, KIF20B, KIF22, KIFC1, KPNA2, KRT13, KRT17, KRT19, LDHB, LGALS1, LIPH, LMNB1, LSM2, LSM3, LSM4, LSM5, MACROH2A1, MAD2L1, MAD2L2, MCM2, MCM3, MCM4, MCM5, MCM7, MDH1, MGAT1, MIF, MIS18A, MMEL1, MMP7, MRPL37, MRPL51, MT-ND3, MT2A, MTHFD2, MX2, MZT1, MZT2A, MZT2B, N4BP2L2, NAP1L1, NASP, NDC80, NDUFAF8, NOP56, NPM1, NRM, NUCKS1, NUDT1, NUDT8, NUP107, NUP37, NUSAP1, ORC6, PA2G4, PARP1, PARPBP, PAXX, PCLAF, PCNA, PFDN5, PGP, PHGDH, PLK1, PLP2, POLD2, POLE3, POLR2H, POP7, PPIA, PPIH, PPM1G, PRC1, PRDX2, PRKDC, PRR11, PSCA, PSMC3IP, PSME2, PTGES3, PTMA, PTMS, PTTG1, PXMP2, RACGAP1, RAD51AP1, RALBP1, RAN, RANBP1, RFC2, RMI2, RNASEH2A, RNASEH2C, RNF213, RPA2, RPA3, RPL34, RPL39L, RPN2, RPS27, RPS6, RRM1, RRM2, S100A10, S100A11, S100A2, S100A6, S100A9, S100P, SAC3D1, SACK1D, SAT1, SCGB3A1, SCNN1B, SDF2L1, SERPINH1, SGO1, SH3BGRL3, SHMT2, SIVA1, SKA2, SLBP, SLC25A1, SLC25A10, SLC25A3, SLC25A5, SMARCB1, SMC1A, SMC2, SMC4, SNCG, SNRNP25, SNRNP40, SNRPB, SNRPD3, SNRPF, SNRPG, SPINK1, SPINT1, SPTSSB, SRSF3, SSRP1, STMN1, SUMO3, TACC3, TACSTD2, TAGLN2, TECR, TIMM10, TK1, TMEM106C, TMEM160, TMEM54, TMPO, TMSB4X, TNFSF10, TOMM22, TOMM40, TOP2A, TRIP13, TTC14, TUBA1B, TUBA1C, TUBB, TUBB4B, TUBG1, TXN2, TYMS, UBE2C, UBE2S, UBE2T, UHRF1, UNG, UPK1A, UPP1, UQCC2, VAMP8, VPS29, VSIG2, WFDC2, YWHAH, YWHAQ, ZDHHC12, ZFP36L1, ZNF552, ZWINT
Column: 12935_2024_3465_MOESM8_ESM.csv--Unnamed_0

Paper: PMC11344935 (part 4 of 4)
